Paper: PMC3488380
Gene lists read by software from the paper's tables and supplementary files (Rummagene). Names were converted to human gene symbols, whatever the organism studied; row order is not kept.

Column: v1.xml-Table_1-code
Genes (19): FAU, HTR1E, PSMD1, RPS13, RPS15, RPS16, RPS17, RPS18, RPS19, RPS20, RPS21, RPS23, RPS24, RPS25, RPS26, RPS27, RPS28, RPS29, RPS5
